Gene lists read by software from the paper's tables and supplementary files (Rummagene). Names were converted to human gene symbols, whatever the organism studied; row order is not kept.

Genes (578): DDX50 DDB1 MTREX DDX41 H1-0 RPS24 ACTA2 TAF8 TUBA1C EPB41 PKM PPP1R12A MAP7 ILF2 PRPH LMO7 NUDC TES EEF1A1 EIF4E2 POLDIP3 POLR2D SNX5 LUC7L2 ACP1 RPL22L1 CENPV HMGN5 MRPL14 TRMT112 MTHFD2 RPLP2 RPS4X BAG3 CDC5L RPLP0 SRSF3 SLIT2 RPL31 RPF1 ITPRID2 PRP4K VDAC3 H2AC12 BANF1 SKP1 IMPDH2 GAPDH RBM8A SERPINH1 EEF1G RPL38 RPL35A ATP1A1 EEF1D RPL3 ARPC1B MTHFD1 TUBB4B RPS18 CTTN TIMM13 PPIH MRPL11 ATP2A1 DKC1 AURKAIP1 SF3A3 FLNA PPP1R9B PFDN1 CDIPT MRPS7 PDIA4 MYL12A TMOD2 BAG2 RPL11 DSG2 SNRPD3 AMOT VPS37C TAF4 RPS3 CKB LLPH MYH10 HTT MYO5A HNRNPC YWHAE ACTN4 EIF3C TP53 IGF2BP1 HSPB1 LIN7C HSPA1L PUF60 SRP14 RPS7 GSN RPS15A MIB1 RPS23 LAMTOR5 SCRIB DYNLRB2 PFDN2 SMARCE1 CCT6B SYNCRIP LIN28B SNU13 RPL21 TMOD3 ACTG1 RPP30 CDH2 ENO1 PCBP2 SDF2L1 HP1BP3 GRPEL1 RPL8 RALY PPIA SF3B3 PTMS DLST RUVBL1 SLC25A3 PPIL1 YBX1 WTAP YWHAQ CALM2 H2BC3 TPM4 SNRPA1 SNRPB2 H1-4 ATP6V0A1 HPRT1 HNRNPK AGK TMEM80 TAF9 RAE1 PGAM5 MYH14 PYCR3 PSMD3 RPL35 FLNC DNAJB11 PRSS2 DES CDKN2A RPL14 PRDX4 KPNA2 RRP7A PRPF6 BCLAF1 HCFC1 NUCKS1 LYAR SRRM1 RPL13 TAF9B RSL24D1 RPS13 PRDX1 ZNF428 TOM1L2 TRA2A RPS6 TOMM20 SLC25A6 ARPC5 RPL23 LRRFIP2 PAICS UQCRC2 RPL6 TPM1 CTNNA3 ARF3 DARS1 TUBB TUFM WRNIP1 ETFA MRPL16 IKZF4 MRPS15 GAR1 AIFM1 ARPC2 HNRNPU ATAD3A SIPA1L3 RPL7L1 IRS4 MCM7 PDCD6IP SNW1 RNASEH2B ILF3 PBDC1 NOP16 PDHA1 SNAP23 MRPL9 PPIL3 SNRNP200 DHX9 PHGDH NOL7 DDX17 PSMD4 RPL26L1 TPM3 CPSF6 RPS2 DYNC1H1 XRCC6 HOXB7 ARPC4 DNAJB6 JUN TGM2 NIFK ARPC3 SAMHD1 TBPL2 MTHFD1L PDCD2 SLX9 CCT3 FIP1L1 MRPS23 MYH9 RPL27A TCP1 GRWD1 RANBP1 DDX3Y RUVBL2 SMC3 BOLA2 CGN ASS1 FAM133B CPSF4 MYL6 BSG STOML2 FARP1 HNRNPCL2 MYO1D MACF1 RPL17 HOXB9 H1-2 MECP2 P4HB RPS16 H4C1 PCM1 TOP1 ATP6V1G1 CUL1 NEFL EPPK1 EPB41L2 PPP1CA FLNB C11orf98 NOP53 SF3B1 SON RPS27 MYO6 TRIM21 RTRAF NOL12 HSPA5 TIMM8A CHMP4B ATP5F1C LSM4 ATP5F1A PAG1 ITPR3 CCDC86 HSPA1B NSUN2 CTBP1 FUS AHSA1 GNAI3 LMNB1 ATP5F1B MCM6 NOP58 DHX15 NHP2 HNRNPA3 RNH1 CBX3 PSMC2 ABLIM1 MYO1C NUDT21 RAN TUBB2B TWF1 RPS3A PLEC TOLLIP H2AZ2 CFL1 SNRPB NUMA1 HSPA2 CDCA5 PRDX6 PRKDC DDX39A EWSR1 RPL28 MCM4 NUCLEOLIN RAD23B VPS28 TRIM28 SPTB OCIAD1 RBM17 MRPS14 FLOT1 RPL36 PCMT1 RSL1D1 CANX RPL4 DLAT PRSS3 RPL10 HSPD1 EFHD1 FLOT2 PRPF8 SPTBN2 TJP1 HADHB EEF1B2 FIGNL1 ARHGAP11A GNG7 PLS3 DHX35 RPL24 HSD17B10 NSA2 TMED10 LAMTOR1 RPL9 HNRNPL ELAVL1 CLTC SUCLG2 HMGA2 TFIP11 MAGED2 EPB41L3 SAP30BP RPL29 OLA1 KHSRP UBA1 FBL PPIB RBBP6 CT45A5 TAF4B EFTUD2 ARPC1A CAPZB RPS9 NACA SLC25A11 RAD50 H1-1 SNRPD1 ALYREF MKI67 PCBP1 PSMC1 SVIL DDX23 UFM1 PDE5A PYGB DNAJA1 TOM1 MYO1B CBX1 RPL5 POLDIP2 MCM5 RPL12 BACC1 SRM ETFB YPEL5 RPL19 SF3A2 TCOF1 SLC25A5 SERBP1 CTNNA1 RPL7 HNRNPM ACTN1 SNRPE EIF4A2 PPP1CC COPA RPS11 RTCB NKAPD1 RPS15 GNL3 LIMA1 MRPL54 GNB2 RPS26 PARPBP GLYR1 TMOD1 RPL18 H1-10 RPS25 ACTN2 PCNA DNAJA3 CNP DBN1 ACAT1 HSPA9 SRSF7 ARFIP1 NES PPP2CA YWHAZ HSPA8 SPTBN1 SNRPD2 NONO RPS14 MRPL22 MYL6B EMD MRE11 SF3B2 ZCCHC17 BCAR1 PABPC4 CHMP2B ATP5PO SF3B6 CEP20 PSMA8 TRPC3 PAWR ACTR3 H2BC9 PSMC3 MRPL12 LMNA CCT8 SLC3A2 RPS28 NOL6 DIMT1 RPL32 HNRNPD ACTR2 PARP1 NME2 MAT2A RPL23A SPTAN1 SKA2 DOCK7 CAPZA1 RBM39 RPL27 DDX47 HMGA1 RPL7A MYO5B HNRNPF SEC13 GNAI1 DNTTIP2 LYN PDHA2 RPL37 HMGN1 STEEP1 TXN BUB3 GNL2 CCT2 CCT4 ARPC5L PSMD2 RPL34 SPOUT1 NDUFA5 YBX3 NDUFS2 SNRPC RPS8 NTN1 RPS21 RNPS1 TOR1AIP1 PABPC1 NF2 TAF2 MPRIP THRAP3 RCC2 NEFM UBA52 NDUFS3 RBM14 SF3A1 POLR1C DDX5 VIM SRSF1 NCBP2 HNRNPH2 PRMT5 PDIA6 RPS4Y1 FAU RPL22 DHRS2 C1orf35 CPSF1 TPM2 ENY2 C1QBP XRCC5 CAPZA2 RPS19 ALDH1B1 CHTOP RBMX INA ZNF512 RAI14 RPS20 NDUFS7 CCT6A HNRNPH3 TAF6 NTPCR CTNNB1 RPL30 SPECC1L
Column: NIHMS1768620-supplement-6.xlsx-Mock_HA-Gene_Symbol
Caption: identified stoichiometric amounts of INTS10, 13, and 14 with full-length C7orf26 pull-down (Figure 4F; **Table S5**)

Genes (1198): ACAT1 HADHB HDDC2 ATP6V1A UBE2G2 PLS3 AFG3L2 QKI AUP1 PPP1R12A MRFAP1 CTNNA1 PCM1 SFXN1 DES EEF1B2 KCTD10 GPR50 RPS16 AASDHPPT ARPC5 PRDX2 TAF7 ARF4 HSP90B1 MYH10 NEK6 OCIAD1 FBL CEP43 XRN2 RBBP4 AHSA1 SPTBN2 SYNGR1 HSPA2 FXR2 ACAD9 CISD1 DIMT1 OTULIN RPS24 HAX1 SCRIB PTGES2 MAGED2 NKIRAS2 FIP1L1 PTCD1 SF3B4 SIX1 MLLT11 RPL10 VPS28 LRRFIP2 GNAQ HADHA RAD50 ACTC1 DDX24 EXOSC7 PSMC6 SKIC8 DYNC1LI1 ITPRID2 CTBP2 ZNF532 MTPAP LAMTOR3 RPL35 LSM3 VPS50 MKI67 ARF6 DNAJC16 SEPHS2 PRKDC EFTUD2 SLC2A1 NOP58 SSH1 CCAR1 MYO5C EIF4G1 SGPL1 ZCCHC17 IARS1 EARS2 NTN1 HM13 DDX39A TOMM70 TRIP13 UBA1 FLNB ADGRL2 GALK1 TUFM GNAS COQ5 ATP5PD MRPL50 MCM7 MTPN HTRA2 ARL1 GATD1 NUP188 NSUN2 ACTN1 LUZP1 MYBBP1A DARS1 TPM1 TMEM33 ZNF592 RHBDD2 IGF2BP3 KPNA1 CLPTM1L ACTR3 TMEM177 PPP1CC NPM1 RPS7 PSMD11 TFAM MYO5A TMEM43 PABPC1 TTC27 CEP20 RBM15 RFC3 UGGT1 DHX15 INTS4 RPL19 YME1L1 SLIRP DOCK7 ARL10 AMOT PGAM5 VAMP7 COMT FANCI ATP6V0A1 PIGK COPZ1 TUBB4B ARHGEF2 EIF2B1 DFFA MCM4 ULBP2 CETN2 TRIP12 PSMD10 MRPS34 KIFC1 SPTAN1 OGDH PPM1G APMAP DDX19A NKAPD1 TIMM29 WBP2 MRPL47 RCOR3 SLC30A9 ANKLE2 LIN9 MAP4 LAMTOR2 CKAP5 MYADM AIMP1 YWHAQ SRM ARPC1A STOML2 RPS13 SNU13 GNL2 DNAJB6 TUBB2A B3GAT3 TMCO1 ZNF608 PCNT ASPH AAR2 SLC25A3 SURF6 DGKE CFL1 CKAP4 EXOSC2 ATP2A1 INTS1 SLTM ALDH1L2 DNAJA2 GJA1 RPS8 GNL3L EEF1A1 PRPF6 CPSF1 NUMA1 ACTN4 LMNB1 HNRNPUL1 ARMCX3 SLC25A10 CALU DLST GANAB FKBP5 PSMD1 TUBG1 NDUFAF3 SEC22B RNASEH2B IGBP1 TNFRSF10B MGAT2 C1QBP TUBB2B TSG101 ESYT2 YTHDF2 MUL1 MCL1 PPP2R2A EMC1 PRAF2 SF3B3 EIF3E WRNIP1 CPNE3 KIRREL1 DDX17 ATAD3A DPM1 CALM2 MVB12A SRRM2 CTBP1 DDX31 SCML2 XRCC6 CRKL ENY2 TPM4 XPO5 RPP38 RNASEH2C RPL29 FLOT1 USP10 CCT2 PRDX3 ZMYND8 COPA ERH PSMD7 CDK1 IKBIP PTPN11 SF1 EXT2 RPS10 NEDD4L CACNA2D1 CTNND2 NES MYH9 MYL6 GNAI2 NDUFA13 GLYR1 DLAT MAP7D1 PSMA2 ALDH18A1 H2AC12 MICOS13 SNRPA1 TIMM8A NUBP2 CTNND1 MATR3 EFR3A NME1 LRPPRC ACTN2 POLRMT TM9SF1 MRPL11 NAP1L1 PDIA6 DLG1 ZNF768 AGK LRRC59 SRRM1 EPRS1 DNAJC1 CTTN PCBP1 DNAJB12 FBXO46 PRDX6 BUB3 AIF1L ZBTB21 HSP90AA1 AURKAIP1 GNAO1 DDX20 HEATR3 RPL14 TMEM184C MYO1A TMX3 HDGF RBMX PDHA1 IPO9 CBX4 SORT1 STX4 ELAVL1 INTS10 PSMA5 BET1 RPL3 RPL38 GATD3 GRWD1 ETFB UBE2L3 PTRH2 PKP4 SMPDL3B SLC16A1 IDH3B DYNC1H1 SFPQ LSR CCT5 SERPINH1 SLC7A5 TIPRL CCT3 CDKN2A NIPSNAP1 DDOST MLEC PFKM MYO1B MAP1S RUVBL2 HSPA5 MYO1C MPRIP SMC3 GNG7 COA1 ALG1 MYO1G LMAN2 HSD17B12 INTS11 ZNF281 ETFA RPL22 ARPC5L MCM3 PNKD MRPL24 PVR RPL27A PHB2 TRAF4 DDX6 DDX50 RBM8A DDX41 KIF5A ERLIN2 TIMM13 ZNF609 MOXD1 HSP90AB1 MCM6 TIMM50 ATL3 ALDH3A2 PGRMC2 PEF1 MCCC2 NEXN PSMD13 POLD2 SRPRA INTS14 LIMCH1 TUBB3 ACTR2 RPL13 PRKAR2A GCN1 ACOT8 RPL18 DDX3X FIGNL1 ATP2B1 RPL32 AIFM1 DAD1 PAWR GNB2 PDCD6 NTPCR PELO RTCB KDM1A HAT1 DIABLO H2AZ2 RBM4 RPL7A CLPX GIGYF2 IDH3A TMEM126A DCTN2 RUVBL1 ATP5PO SPTLC1 CHP1 PPP2CA PSMD4 RFC5 NUDC CETN3 STARD3NL NCLN HNRNPM MCM5 NECTIN2 NCR3LG1 PFN2 PRPS1L1 SLC25A4 LPGAT1 CCT8 CDIPT RRP1B EZR RPL12 MMGT1 PARS2 UQCC5 TMED9 FLII PCBP2 RPN2 FUS ATP2A2 FUBP3 CCT4 HNRNPCL2 RPL7 HNRNPK SERBP1 NDUFA5 AP3M1 PREB TCP11L1 ANXA2 MYO6 PSMD2 RAP1A GPX1 EWSR1 SIGMAR1 CUEDC1 PFKP RACK1 PSMB1 NME3 GGT7 TGM2 COPB2 SRPRB DYNLRB2 RPIA PCK2 GTF3C2 ARCN1 CHCHD3 CSE1L HNRNPH1 SIPA1L1 ACTR1B PUF60 MTHFD1L EIF4A2 MTHFD1 SLC35F2 HSPB1 ATP2B4 COPS4 MOCS3 LLPH SNX5 RBM14 HSPH1 TXNDC5 QTRT2 SQSTM1 FAF2 FLAD1 HSPA1L SCOC IQGAP1 DDB1 SNAP23 RPS28 ILF3 SERPINB6 HPRT1 HSBP1 YWHAZ SLC3A2 MYH14 MSH2 RBM23 DLD HSPA9 PSMC3 MRE11 PLPP6 FECH ABCC1 CDH2 DDX5 ILF2 PANK4 TJP1 MIB1 POLR2E SLC27A2 POLR2C EEF1A2 SDF2L1 NUP205 CPSF2 SPNS1 NOP16 PSMD14 RPS27 RPL5 TXN DECR1 RHOT2 RPL21 BAG2 ENPP1 TBR1 TAF2 RPS3A UGDH MYO1D GSN TFB2M POLR2J2 HNRNPA3 LGMN SP140 TUBB6 PAG1 EPB41L3 TOM1L2 DHRS7B RPL37A GJC1 ABCD3 PSMA7 HNRNPA0 WAPL ITM2C CCT7 MYO5B SON DYNC1I2 PYGB KPNA2 TP53 FAU RIC8A GMPS CCAR2 VPS35 ACOT9 GTF2I VCP LAS1L RPS18 PRSS2 RPS17 RO60 RPL36 YWHAG SPECC1L RPS23 TOMM22 CAMK2B MRPL54 KPNB1 NAE1 MRPS35 TMOD3 ALG2 IARS2 SIPA1L3 SSBP1 IDH2 SLC38A2 LDHA RCN2 MRPL32 GDAP1 VDAC2 SLC25A6 MSH6 FARP1 PTK7 PSMD3 ITIH3 CTNNA3 MTA2 BANF1 PRPF40A H4C1 ACADSB RPS6 SLC25A5 RPL10A IRAK1 MRPL28 EEF1G EEF1E1 ADAR DHCR24 NONO PSMD8 OAT TTF2 PYCR2 SMC2 TIMM44 PURA SNRPD2 WTAP GLB1 NPEPPS FMR1 SAE1 ACSL3 NR2C2 TRIM21 TOR1AIP2 PSMC5 HNRNPF SLC7A1 ACTG1 GNA13 SVIP CAPZA1 PRDX4 THRAP3 CSTF2 ZNF687 ARHGAP11A LPIN3 C1orf35 ZKSCAN8 SLC25A11 RBM39 RCN1 SLC25A13 EIF6 COQ8A MRPS25 MRPL41 RPS9 TRIM28 TWF2 TMEM165 ATP5F1B NDUFAF4 FLNC SSH2 PRPF8 RPS26 EIF5A NUBPL NUP210 PSMD12 TPM2 HNRNPH2 PAICS CNNM3 SMC1A POLR2B DDX1 RPL11 TMEM263 RPS3 KHSRP MRPS23 GSR LMF2 RFC4 EXOSC6 UNC45A PLEC GART CKMT1A EXO1 SCAMP3 RSL24D1 MOGS IGF2R SAMHD1 DSTN PRDX1 EPB41 RAI14 CAPZB ALDH1B1 RPN1 POM121C TUBAL3 LAMTOR1 PIGT RBFOX2 LMO7 RPL9 MRI1 TECR SLC25A22 GMDS AHCY ECHDC1 RAN MRPS26 NOP56 COPB1 AARS2 NEK7 ATP5F1C HSPD1 MRPS7 SMU1 G3BP1 PLEKHA5 POLDIP2 TMOD2 RBFOX1 CTNNB1 ALDH2 PDZD11 RBM17 TCP1 LPCAT1 CAMK2D HSD17B10 MRPL37 SMG8 HDHD5 KIF5B TOLLIP NUP50 SSR4 INTS8 ACTR1A GNG12 KIF14 TUBA1C OCLN RPS2 ZNF655 H1-1 IGF2BP1 IMMT FKBP8 CDC42EP1 YBX3 PRKACA DNM2 RELL1 GCLM AGPS PKM RPLP0 RPLP1 NDUFA9 DHX35 GSTM2 CLMN RPS25 PROX1 INTS13 NOL12 GRTP1 ADPGK CLTC NUCLEOLIN RPLP2 YES1 GCAT SF3B2 ARPC4 PRMT1 LUC7L2 RPS4X IPO8 HSPA8 H2BC9 CYC1 TPM3 ATP6V0A2 GAPDH DHRS2 PTPMT1 FLOT2 AKAP12 UMPS DSG2 NOC3L TOMM20 RPL8 KIF7 AKAP8L NDUFS2 PDK3 LRRC1 TBC1D15 DYNLRB1 ERLIN1 UQCRC2 COXFA4 PSMC1 QSOX2 SNRPD3 BCLAF1 LBR CAD EFHD1 TUBB4A MRPS10 CPVL RADX PTBP1 PCMT1 PPP1CA RCOR1 ZCCHC8 EPB41L5 NME2 H1-10 GCDH MDC1 VANGL2 PIP4P1 SNRNP200 ASS1 RRAGC NDUFS3 NEFM HACL2 OPA3 GNL3 DHX9 PSME3 VPS8 RFC2 ZNF703 ISOC2 LSM4 MTX2 NCAPD3 PSMC4 AIMP2 TMOD1 EIF5A2 ITPR2 HNRNPU SUCLA2 TRADD EMD PSMA8 MAGT1 CHMP4A RRP12 TIAL1 SREK1 ATP1A1 SRP14 RPS14 ARPC1B MYL6B RNGTT FYN TSPYL1 TM9SF3 NUP93 RPS20 LPCAT2 GNAI3 ALG11 LYPLAL1 NSF CYB5B SETX NRAS BSG PCDH10 GPRC5C MSI1 CTPS1 HCK GNA11 TIMM23 TOM1 SNRPE TRMT1L RPL26L1 GNAI1 FLNA CLGN INTS6 TERF2 MAP7 ATP5F1A PHGDH RHOT1 YWHAE SDF4 PRP4K PSMC2 CCDC47 PEX5 PBDC1 GTF3C1 CDK5 ATP6V0D1 SEPHS1 PDHB SRSF11 NIFK EIF5B PFKL COPE HYOU1 MAN1B1 RPL17 SUCLG2 GPX8 ACADM EPPK1 MAP1B POLE4 MTHFD2 PTPN1 POP1 SAP18 SPICE1 CAPZA2 U2AF2 RPSA C11orf98 EEF2 DNAJA1 EXD2 PFDN2 PRPH NEFL SKP1 TAF9 HNRNPD PRMT5 GTF3C3 MRPL14 DNAJA3 NAMPT KARS1 LARS1 H2BC3 POLDIP3 DUT GAS2L3 NCBP1 TRMT112 HS2ST1 WDR83 TARS2 PALS1 KPNA6 EPB41L2 ALDH7A1 TMPO SEC16A SNW1 PHB1 SNAP47 SSR1 RBBP7 CARM1 EIF4A3 ATAD3B NOP53 ACTA2 DNAJC10 XXYLT1 MTCH2 SLC1A5 HSDL2 LAMTOR4 PUM1 BASP1 PDCD6IP KHDRBS1 NF2 L2HGDH RTRAF MVB12B AKAP1 YWHAH ERGIC1 CNP DCAF7 ROCK1 CUL1 STT3A PARP1 RPL24 CORO1C TUBA3C ZNF512 KIDINS220 GTF2B P4HB RPS11 LEMD2 RAP2B RRAS2 HSPA1B HLA-B H1-2 NUP153 DNAJB11 LIMA1 HDAC2 ITCH NDUFS8 CAND1 ABT1 ARF3 UQCC3 MAT2A DBN1 PCNA ARPC2 PGRMC1 SMNDC1 ZNF14 CCDC171 WDR5 COX7A2 NUDT21 VPS37B CDS2 DDX3Y SNX9 TAF8 DNAJC9 RNH1 MRPL12 RPS19 HACD3 RAE1 XPOT OSBPL8 GNG4 EIF2S1 IKZF4 MRPS22 USP7 CHMP4B MYL12A ABHD12 LYN RPS5 XPO1 SVIL SNRPD1 HNRNPC TUBB BCAR1 TRMT10C CSTB RPL34 TBP KPNA5 CLN6 ITPR3 LDHB PPP1R9A ULBP3 DCXR TMEM38B SNX1 CANX BAG4 EIF3F MRPL10 CGN INA INTS15 TMED10 SUCLG1 GPHRB HMOX2 MRPL23 NIPSNAP2 NCAM1 DAZAP1 EEF1D MAVS YWHAB ACP1 ATP5MF VPS37C RPL23 DDX52 VIM CCT6A CIAO2B RPL23A HSDL1 UBA3 INTS9 RFC1 NDUFS7 ATP1B3 ENO1 UBAP2L H1-0 SNRPB RPS15A PPP1R9B COX5A TMX1 ARPC3 LRRC8D AMER3 RARS1 PTDSS1 SLC27A4 TRAP1 PFN1 SF3B1 ABHD14B SKIC3 NDUFA10 ERP44 SPTBN1 NUP155 RPL27 TCOF1 NKRF RNASEH2A PPIA RPL31 RPL30 MRPL22 LONP1 ZNG1A ERICH5 TARDBP
Column: NIHMS1768620-supplement-6.xlsx-C7orf26_V1_HA-Gene_Symbol
Caption: identified stoichiometric amounts of INTS10, 13, and 14 with full-length C7orf26 pull-down (Figure 4F; **Table S5**)

Genes (460): RPS9 VIM KLK13 ST13 YWHAZ RPL27 IFFO1 DNAJA2 C1QBP C11orf98 H2AZ2 MINK1 RPL24 RPL38 C19orf25 SURF6 RPL35A SERBP1 CNOT7 YTHDF2 KCNAB2 SKP1 LTF EWSR1 SARNP RPL32 TPM3 CHMP2B RPL12 GRB2 PFN2 PDZD11 RPS16 ATAD3A ACTN4 MAP4K4 CCT7 RNPS1 RPL26L1 MRPL18 RPLP1 ATP1A1 RPL31 DLD CHCHD3 STATH RPL35 RPL9 HDAC2 HNRNPCL2 SLC25A6 PGAM5 YWHAE RPS14 RPS24 PRDX4 RPL17 RPL37 PFN1 DNAJA1 TUBA1C CCT3 AURKAIP1 HSPD1 WDR5 SAP18 RPL6 SDHB CEP85L CFL1 RPS26 ALDOC RBM14 FAU PKM MEA1 EEF1A2 SLC16A1 LYZ ATP5F1B LDHA DLST RPS4X CNOT6 RPS8 SNRPB DYNLL1 SRP9 HNRNPA2B1 VBP1 GAPDH HPRT1 YBX3 YWHAG RPL4 CHCHD6 EEF1B2 PRDX1 ALDOA MRPS31 ARF6 DNAJB11 UFM1 MRPS10 EPB41L5 YWHAB NDUFS4 RPL18 CNOT2 SNRPD2 DDX3X RPL36 SF3B4 CIT FHL2 MRPS35 YBX1 PSMC5 HNRNPH2 XRCC6 GRWD1 SFPQ TMOD3 CNOT3 TUBB2B ATP5PF TUBB4B PRH1 FIP1L1 NEFM RPL7 EFCAB14 PCBP2 ATP5MF CKB HNRNPA3 HSPA8 CAPZA1 PPIA SLC25A13 SLC25A5 ARF3 CHMP4B RPL28 SF3A2 VCPIP1 PRPH GPBP1L1 CCT4 TIMM8A AGO3 TAF9B TCOF1 TIMM50 FUS MBD3 ACTL6A JCHAIN UBAP2L RBM39 NUCLEOLIN CAPZB H4C1 SLC25A3 RPS7 PYCR1 DKC1 YWHAQ GPT2 PCNA AGO1 EIF3I SDF2L1 DDX3Y HDAC1 HSD17B10 IGF2BP1 RPS25 RPL34 AIFM1 RUVBL1 BSG EIF2S3B SSBP1 SLC25A1 VPS28 CCT5 ACTG1 TAGLN2 RPS21 TUBB RPL14 DBNL RPN2 COPE TMSB4X PABPC1 NDUFS3 SNRPA1 ENY2 SBSN RAE1 RBM6 ETFA CNOT1 EEF1A1 TADA3 H1-1 ANKRD17 OBI1 DAZAP1 RPL27A RAN RERE HNRNPM SNRPE SF1 EXOSC2 H2BC3 HSPA1B TIMM13 DDX17 PGK1 ATP5PO RPS27 NME1 ELOB POLR2E MGST3 RPL18A NME2 ZNF608 PYCR2 MRPS14 ENO3 PFDN6 WDR5B RPS28 PCMT1 DBT RPL3 HSP90AB1 EEF1D KIF7 AGO2 RPS23 MYL12A MTHFD2 RPS19 GSN HMGB3 NOP10 RCN2 MRPL2 PFDN2 CCT8 RBM17 NDUFA5 SNRPD3 RAD51C H2AC12 ALDH3A2 RPL21 RPS20 EEF2 IGF2BP3 CDKN2A WDR73 CCT2 CHMP5 SNRPD1 FUOM HSP90AA1 RPS13 ENO1 DBN1 RPL10 MCM7 RBM8A STOML2 PRSS3 MRPL41 RUVBL2 CNOT12 H1-10 CYCS PSMC1 KIAA0232 COQ8A RPS6 CA2 TAF9 HNRNPA1 NHP2 RPL7A TXN RPL37A PPIH YPEL5 DES RPS2 MAGED2 RANBP1 RPL29 RPS15A HSPA2 RPS11 TKT TRAF5 TNRC6A RSL24D1 TBR1 PRDX3 SF3A1 CNOT6L SEH1L RPL8 DOT1L RBMX MRPL23 SSR1 HNRNPU MUCL1 PIP HSPA9 DYNLRB2 NOL7 PTBP1 CNOT8 HACD3 FUBP1 NPM1 HNRNPC RPS4Y1 EEF1G RPS17 EEF1E1 CETN2 ANXA2 ARPC5L H3C15 NDUFV2 RTRAF KHSRP DDX5 PSMD10 LDHB GNG12 PDHB PARP1 MRPL22 H1-0 SLC25A10 RPL19 DCAF7 PDIA6 CTSG AAAS PRDX2 PRB1 NONO ARPC3 DCTN2 RAVER1 RPL26 ILF2 DLAT HNRNPL RPLP2 H2AX ACAT1 RPS18 RPS3A TUFM ATP5PD RPL10A INA PHB2 CNOT9 RPS10 BTG3 SEC13 DHX15 SF3B6 CNOT11 MRPL11 HNRNPA0 GAR1 DDOST PAICS TCP1 TOB2 SSR4 UBA52 DPY30 KHDRBS1 SMARCE1 SEC23A HNRNPF BAG4 DYNLRB1 NUP93 TNRC6B MRPL49 CNOT10 TADA2B HSPB1 SLC3A2 ATP5F1A PCBP1 MRPL54 NXN MTHFD1 CSTB RPL23A MYL6 RPL10L RPL22 AIMP1 ZNF326 COX6C PRDX6 RPL30 HNRNPA1L2 DNAJA3 RPL13 MRPL12 PHB1 CTTN DPM1 HNRNPK DDX6 RPL23 CAT HNRNPAB CCT6A MRPS17 MATR3 PABPN1 SSB TNKS CD2AP HNRNPD MLLT6 PHGDH ACTA2 HSPA5 H2BC9 H1-2 CPVL CPNE3 RPS3 CAPZA2 SLIRP RPS15 CHTOP SLC25A11 HSPA1L SEC16A SLC7A5
Column: NIHMS1768620-supplement-6.xlsx-Mock_V5-Gene_Symbol
Caption: identified stoichiometric amounts of INTS10, 13, and 14 with full-length C7orf26 pull-down (Figure 4F; **Table S5**)

Genes (1296): LMAN2 AGPAT1 MTHFD1 PSMC3 CNOT3 PPOX PSMA4 INTS1 NDUFS2 CCT3 PSMB2 PRAF2 PRDX4 POLR2B XPOT EIF5A ASNS CDK5 SF3B6 ARF3 RPL3 GPX8 GAPDH CAMK2B ATL2 FASTKD5 C11orf98 ARFIP1 MRS2 MRPS5 ACSF3 DPM3 RUVBL2 CPSF1 RPL18 PCYT1A MAGED1 EWSR1 NT5C3A RPS2 WBP2 PDK3 OBI1 LSM4 HNRNPCL2 SEC23A SUCLG1 CNOT11 KIF5B LPCAT2 MICOS13 SYNCRIP EPHA4 CNOT12 HACD3 TUBB3 NUCLEOLIN RPL13A MYL6B ANXA2 PPM1E LIN7B RCC1 CLPX SRSF7 ALDH3A2 CPVL RUSF1 SNRNP40 RPS14 RAD51C MCM3 LLPH EPB41L5 MRPS35 PRPSAP1 XXYLT1 SRRM2 CLN6 COX11 ATP2B4 KHDRBS1 CNOT6 INPP5E YTHDF2 HTRA2 GID8 PPP1CA HAUS2 ATP5F1C TUBA3C PRKAR1A TRMT11 MRPS31 TADA3 GNG12 BCKDHB NUP37 DDX52 RBM14 EIF4A1 KPNA6 SLC3A2 NUP93 UMPS RPL37A DDX24 CDC42EP1 PBX1 ICE1 CHD3 GNL3 RPS17 DLAT TRMT10C MAPK14 COQ5 CLTC MSH6 CDC73 RFC3 YWHAZ AGO2 DDX21 TRAP1 TRIR ERP44 TUFM CSNK2A1 PRDX1 IKBIP RHOT2 MTA2 CMAS AFG3L2 EEF1A1 DNAJC16 TRAM1 KPNB1 ZFR COPG1 HSD17B10 OTUB1 NXF1 OTULIN MCMBP TRIM11 L2HGDH NME1 RPL26L1 COXFA4 FIGNL1 POM121C TMOD3 ACP1 TUBB4B SAP18 UGDH GOLPH3L PRKCI XRCC5 PSMD1 FARSA SF3B3 MCM5 IMMT MBLAC2 MBD2 HSPA2 RPS12 AAR2 FIS1 YBX3 DLD IPO4 DNAJC25 EIF3F SFXN4 CTPS1 AGPAT2 SLC25A5 GLUD1 HSPA9 LMO7 PRPS1L1 WDTC1 NUP133 PM20D2 NUP153 SEC22B MCM6 CORO1C VDAC2 NUP107 ATP5PD CALM2 TPM3 TUBB2B SNRNP200 PEF1 PPIA RPP30 PAICS H2AC12 PCBP2 LRPPRC PIGT ITPR2 TRIP13 HSP90AB1 CAMLG PPP1R9B BAG4 AUP1 ELAVL1 PABPC1 TOM1 RPL27A GCDH TIMM8A DNAJC10 ORC4 MRPS17 DNAJB11 ALG1 FMR1 NRAS CNOT1 ITPA POLD3 TMEM165 CARM1 CTBP2 PRDX6 WDR18 PARP16 MRPL44 RPS11 MRPS26 RTRAF CCT2 ZDBF2 ACAD9 PKM XPO1 PGRMC1 RPL23 TUBA1B GNPAT PFN2 RPN1 FLAD1 MTHFD2 SLC38A2 CISD1 TMEM177 TUBG1 FAM162A CPNE1 CFL1 PDIA6 IMPDH2 YME1L1 SPNS1 TNRC6A ACTG1 CCT6B RPL34 MMP24OS DOCK7 HDHD5 RAP2B PPP1CC INTS9 NOP56 CNOT8 COPA AGPS UCHL5 RFC4 RPS4X USP9X DNAJB12 PYCR2 TRIP12 TMEM126A ADAR CNNM4 CPT1A RPTOR IGF2BP2 EPRS1 AAAS SLC18B1 ACOT8 HNRNPA3 TSPYL1 ACAT1 RARS2 HSPA5 KPNA1 MLEC TIPRL H3C15 GARIN3 SERPINB6 RPL14 FXYD6 RDH14 ADPGK TPM2 MRPL2 BAIAP2L1 ERH PSMC1 ACTA2 MBD3 ATL3 MYO1D DDX3X DYNLL1 ZNF512B PDHX TDRKH HDAC2 TUBAL3 PTPN1 PTK7 INTS10 SDHA TAF10 MRPL23 PRDX3 SCAP NCLN NUP62 EMD MCCC2 PTDSS2 BAG5 TUBB2A DPM1 HUWE1 PDHA2 ANLN GATAD2A CWC15 RBM39 RPS15A DDOST DYNLRB1 C6orf120 CSNK2A2 VCPIP1 NRDE2 EEF2 GPHN DNAJC1 CTSA ERGIC2 INTS13 LAMTOR1 SLC7A1 MOGS H4C1 COPE MINK1 MDN1 DYNC1LI1 DES SSR4 GPD1L AK2 H2BC3 POLR2C ATP6V1F TSLIG3A NT5DC2 GNB2 MLLT6 MT-CO2 NTPCR HDAC1 TBPL2 RPL18A ACTR5 GSR AIFM1 TIMM29 CSE1L ASS1 COX5A HASPIN RPL31 PDHB FIP1L1 VPS37B JPT2 DCAF7 HNRNPL FLNA GRB2 FHL1 UCK2 UBE2G2 MSH2 SUPT7L MRM3 RPS27 PSMD4 PTBP1 PCK2 NUP85 ACTL6A MYH10 PITHD1 SNW1 EEF1B2 NECTIN2 RAE1 SKP1 MTFR1 RPL19 PGAM5 SYNGR1 CNOT9 YBX1 SRPRB PNPO ACBD3 PLCD3 INTS4 DDB1 SPTAN1 CNOT2 SLC25A11 MAGED2 PSMC6 MYL6 PRPS2 COX15 CLPTM1L ACTR2 STX18 IGF2R MPV17 AKAP8 HSPH1 ALDH2 RCOR2 COPB2 SLC1A5 POLDIP3 HEATR1 ARPC2 PIGK GFM2 ATP2C1 UBA52 HAX1 TJP1 RAB10 CPSF7 FANCD2 H1-2 MTPN PSMA8 MYO19 STK11IP DYRK1A MRPS7 ATXN10 WDR6 HNRNPC MRPL41 DYNLL2 AGO1 BTAF1 DYNC1LI2 RPL22L1 NME2 DHRS7B CHD4 EXOSC8 CAMK2D NUP210 LAMTOR5 GPT2 EARS2 PRMT5 SUPT3H DNAJB8 RREB1 DAZAP1 GMPPB CYTH3 HOXA9 ZNF592 TNKS ABHD14B RPS13 DHCR24 PGRMC2 HCFC1 THOC5 TRIM28 TAF9B HNRNPF GFPT1 PLEC SCRIB C1orf35 HNRNPU RPS25 RCOR1 PPP6R1 USP7 RPL28 PELO VCP CCT4 CNNM3 EFNB1 MAVS CHD5 NABP2 MRPL22 PRPF8 ARF4 HSPB1 SGPL1 COA7 PANK4 C9orf40 PRMT1 TARDBP SNRPB ACSL3 ASPH CRMP1 HLA-B ABHD12 MRPS14 NEK7 NDUFB4 EIF4A3 RAI14 RAN PNKD XRCC6 ARL10 RCC2 POU3F2 TMED10 TADA1 ATP5MF RPS9 UBAP2L IGF2BP1 LYAR SLC25A10 RMDN3 NDE1 RABL3 QPCTL ZNF281 PLS3 CPSF2 ABCB7 HPRT1 NDUFAF3 RPS15 PIGX STOML3 PSMA7 GET1 NDUFA5 DCAKD ETFB RPL35 OAT CHMP4B ABCC1 UBE2L3 CNOT6L TMX3 RPS6 DLST PRPH RIF1 PTDSS1 SYNE1 MRPL10 FHL2 GRWD1 AKAP8L INTS3 MATR3 MLLT11 ATAD1 FASN PCBP1 TMEM41B IPO5 H2AC18 FAU RNGTT LSM12 HSD17B11 PRPF19 STOML2 CNOT10 NFRKB SLC25A36 TBC1D15 ERCC2 HDAC3 DDX6 KPNA2 PFDN2 STIM1 MRPL35 NDUFS8 MYO1B ZNF655 RPS3 PUM1 GPX4 RPS4Y1 HNRNPH1 CCDC47 DERL2 TOMM70 ECHDC1 TOM1L2 RPL23A DBN1 SERBP1 MRPL57 NUBP2 TIMM44 SEC24C ALDH18A1 VKORC1L1 ABCF1 RPS7 CTTN WDR82 RPS3A DNAJA1 STRAP INTS14 TMOD2 ALDH1B1 TADA2B EXOSC2 ATP5F1B CCT8 CHCHD3 SRP72 FLNB TM9SF3 MCM7 INTS11 CAND1 AKAP1 NDUFA10 VWA8 EIF4A2 LDB1 MAP7D1 BOLA2 CYTH1 YWHAE CEP85L RBM15 SNX9 TIMM50 H2AZ2 AK6 PFKP NCAPG2 BTG3 AARS2 SMPD4 NDUFS5 KIF7 PBX2 RRP1B HELZ DDX3Y ATP5F1A LRRC1 NAE1 RPL13 RPL21 DDX5 RPIA MICU1 PNPLA6 RBM6 ILF2 FAR1 DBT TMEM43 DDX31 DGKE MBNL1 GNAS PTRH2 FXR1 INTS8 RBFOX2 HPS6 SNRPD1 BCKDK TCOF1 IDH3B DFFA DIMT1 NOSIP CKAP4 RPL7A RAD21 RSAD1 NDUFAF4 PPM1G AHCY GTPBP3 MON2 GGT7 NOMO3 MYL12A APOL2 ATP1A1 KIF5A DSG2 TXN GTF3C4 SLC35E1 HLA-C ARPC1B TSPYL2 SLC27A3 SLC25A46 CTNNA1 TUBB SLC16A8 PARK7 TMED9 UQCC3 AFG2A RPL29 VIM SSR3 CAPZA2 HADHB PREB JMJD1C TUBA1C SRSF3 EIF5A2 RBFA DMAC2 PARS2 RAD54L2 CAD GPX1 SLC30A9 HSP90AA1 RFC5 DHX15 HM13 CRKL SMC3 HSPA8 VAMP7 RPL37 FNDC3A ARAF ZNF532 ETFA MSI1 HEMK1 GATAD2B HSP90B1 DYNLRB2 SLC25A22 U2AF2 SLC25A13 B3GALNT2 RPL8 SRP14 POLE PRDX2 ALDOA AGK RBFOX1 MUL1 ZNF687 CLGN TOLLIP TAF5L AURKAIP1 B4GALT3 INTS6L ACAA1 AHSA1 CENPV SLC25A6 THRAP3 NONO METTL13 SURF6 PCMT1 LUC7L2 MRPL4 DHX16 DCPS KHSRP COMT SLC7A3 CIT CAPZA1 CAPZB MGST3 PPP2R1A ATP6V1A GLG1 CAPN2 PCNA HAT1 DPY30 PPP2CA POLDIP2 ENPP1 HCCS QSOX2 PLK1 TAMALIN ZEB2 COQ8B RPS18 FKBP8 ZEB1 SLC25A3 SURF4 PTP4A1 TGFBR1 ABCD3 FNDC3B GMPS SLC25A21 FECH TIMM13 WDR5B SELENON CPS1 KPNA5 FAF1 IDH3A FBRS CUX1 MCM4 WDR5 PDHA1 SDHB INA PHB2 HNRNPK HNRNPH2 TMCO1 CPSF3 ATP1B1 SFPQ STX17 OPA1 MAIP1 RPP40 HSPA1L IQSEC1 NOP58 NAP1L1 HNRNPA0 HNRNPD NSUN2 GCAT CHD1L GPR180 DNAJA3 SKIC8 SMN1 TPP1 TECR EFCAB14 TP53 CCDC59 RPL38 RTCB FBL MRPL28 XPO5 UBR5 GCN1 SPTBN1 KPNA3 PSEN1 IFT46 SUMO3 MPC1 PYCR3 MYO1C RPS24 HSPA1B INTS7 ACTN4 LIMA1 CCT5 TCP1 BAG2 ESYT2 DHX9 PARP1 AIP SERPINH1 GXYLT1 YPEL5 SNRPA1 APMAP AIF1L NDUFS4 SEC16A PTPMT1 SUCLA2 MELK SEC61A1 HIGD1A SMC1A RBBP7 DHRS13 ICMT LYPLA1 ERAL1 DNAJC7 BSG ATP5PB CEPT1 RUVBL1 LMBRD2 MISO1 DCTN2 SMCHD1 GNAI1 HACL2 SCO2 PSMC4 SLC27A4 GALK1 ACOT9 UBA3 TMEM33 YY1 IFFO1 DHX40 ATP2A2 ACOT2 BCKDHA JPH1 SLC5A3 U2SURP RPS8 PSMD2 C1QBP PDCD6 ACTR3 OGDH KDM1A CACYBP POLR2I ATP2B1 NUP160 SLC39A7 UGGT1 RPLP2 NUP188 HEATR3 CDS2 TBR1 YWHAQ MLLT10 RPL12 TRRAP KPNA4 UBE3C RPL26 ELOVL2 SAE1 PMPCB ASCC3 RARS1 ZNF335 ATP2A1 NCSTN RBMX ACTR1A NUP50 RPL27 LONP1 SKIC2 NDUFS7 TIMM17B SMC4 ATP5PO ENO1 TMED1 MIA3 RPS10 EEF1G ICE2 SSR1 SF1 MAGT1 GANAB TUBB6 YWHAH RPL7 TBL2 NOL7 RBFOX3 NPM1 NCAPD3 TRMT2A RNF170 FUOM CPNE3 SRPRA RERE CNN3 CTBP1 LARP4 TFAM SORT1 GTF2B STUB1 ATAD3B PSMC5 SNRPE PPID CDKN2A TARS2 TIMMDC1 RAVER1 KIF2C EIF6 PSMD8 NUP205 ARL1 RFC2 CYB5B PSEN2 KDM5C SETX PPP1CB HMOX2 DDX18 PPP1R10 SLC16A1 DHCR7 HSDL1 SF3A1 CDIPT SRI DCXR H2AX RPS23 FOXC1 THEM6 KRIT1 SLC25A1 LEMD3 RAB5C FBXO7 ARPC5 VPS37C TRMT1L BCAS3 MTA1 CDK2AP1 INTS15 INTS12 PPP2R1B SLC27A2 STT3A MTHFD1L NFXL1 SLC25A12 CDKAL1 VPS4A MKI67 SDE2 COQ8A PPP2R2A CNOT7 MPRIP LRRC59 OPA3 TRMT2B ZMYM2 ERGIC1 RNPS1 RPL35A PAWR P4HB UQCRC2 FKBP5 NME3 ALDH6A1 FTO DNAJA2 SLC25A4 USP11 CHAF1B RRBP1 POLRMT GGCX QTRT2 ARHGAP18 ZMYND8 MYH9 RACK1 RINT1 LRRFIP1 RCN2 RPL36AL TUBB4A SEC61B ATAD3A RPS28 DYNC1H1 BAX MTCH2 STAG2 PIGS COPZ1 TMX1 NUP155 SUCLG2 INTS6 LANCL2 CSNK2B SPTLC2 GNAI3 FAF2 RPL10 RIOX2 MRPS6 GIGYF2 RPL36 RBM8A OCIAD1 RAP1A EPB41L4B SLC7A5 SPG7 CCT7 TAF6L PRKDC DSTN IRS4 MMS19 INTS2 RPL24 CTNND1 RPL11 ARPC3 NUBPL RCOR3 ALDH1L2 EIF4E2 SRP9 RBBP4 DHRS2 MYBBP1A SEPHS1 MRPL51 SEC13 SLC7A11 ZNF326 MTA3 XRN2 TRIM27 RHOT1 LDHB INTS5 MYH14 PKMYT1 RPN2 SIX1 OXA1L VBP1 AASDHPPT SFXN1 POLR2E VARS1 NDUFS3 LPGAT1 RO60 MAP4K4 HSD17B12 AASS USO1 DARS1 TOMM20 GLB1 GSN FANCI PNPLA2 HMGCL RSU1 SNRPD2 RANBP2 HNRNPA1L2 SLC25A26 TBP SNRPD3 SAMHD1 TIMM23 WDR26 COPB1 AP3S1 DDX17 MTX2 CHTOP CSTB CDK1 TPR CCT6A SELENOS HLA-A PYCR1 TOB2 ARF6 HSDL2 HNRNPM RPL32 COMTD1 BUB3 RPS26 NDUFA13 IRAK1 GPAT4 YES1 DDX1 DDX39A CDK4 SPEN RBM15B MTREX ECPAS RPL10L BBS9 CANX TMPO ZNF608 PSMC2 UBAC2 RING1 LMNB1 CNP SPTLC1 CCDC120 TRABD CANT1 SLIRP MYO6 PHGDH ZNF609 NSA2 HDGF PPP6C SFXN2 NPEPPS RNH1 GUF1 HSPD1 ACADM INO80E POLR2A H2BC9 ECSIT LPCAT1 SF3B2 RPL6 MAP2K3 RPL17 EFTUD2
Column: NIHMS1768620-supplement-6.xlsx-C7orf26_V1_V5-Gene_Symbol
Caption: identified stoichiometric amounts of INTS10, 13, and 14 with full-length C7orf26 pull-down (Figure 4F; **Table S5**)

Paper: PMC9035054 (part 1 of 2)
